Paper: PMC7749657
Source: Rummagene, which extracts columns of genes from supplementary tables. Genes are given as human symbols even where the study used another organism, and not in the table's order.

Column: peerj-08-10373-s001.xlsx-EMT_IC50_corr-Unnamed_1
Caption: the expression level of E-cadherin (CDH1) as suggested by Byers et al. (2013), see **Table S1**  Raw CTB IC50 data and ranking of NSCLC cell lines according to IC50 vs EMTRaw data of CTB IC50 measurements of five NSCLC cell lines (H1650, H1975, A549, H838, H2030) as well as their ranking according to the EMT gene signature from Byers et al 2013 and its correlation with the pattern of normalized SIL/WFA IC50 values  Click here for additional data file
Genes (49): ADGRG1, AP1M2, AXL, BSPRY, CDC50B, CDH1, CDH3, CDS1, CLDN4, CLDN7, DSP, ELMO3, EPB41L5, EPHA1, EPN3, EPPK1, ERBB3, EVPL, F11R, FN1, FXYD3, GALNT3, GRHL2, HNMT, MAPK13, MMP2, MPZL2, MUC1, NRP1, PATJ, PPARG, PRR5, PRSS22, PRSS8, RAB25, RBPMS, S100A14, SCNN1A, SH3YL1, SPINT2, SSH3, ST14, STAP2, TACSTD2, TGFBI, TJP3, TNFRSF21, VIM, ZEB1

Column: peerj-08-10373-s003.xlsx-Overlap_12_genes-Unnamed_1
Caption: (12/90=13.3 %, p < 0.001 hypergeometric test: hgt(22277, 144, 90, 12) = 5.7e−13), see **Table S3**  SIL-response correlating genesOverlap between the set of 144 positively SIL-response correlating genes (from Supplementary Table S2) and 90 pan-cancer genes from Gladilin & Eils 2017 including three prominent targets of STAT3 transcription factor: BIRC5, FOXM1, BRCA1  Click here for additional data file
Genes (90): ANAPC7, ATRIP, AURKA, AURKB, BIRC5, BORA, BRCA1, BRCA2, BUB1, BUB1B, CCNA2, CCNB1, CCNE2, CDC20, CDC25B, CDC25C, CDC45, CDC6, CDCA5, CDCA8, CDK1, CDK2, CDKN3, CDT1, CENPA, CENPE, CENPF, CENPH, CEP78, CHEK1, CHEK2, CKS1B, CLSPN, DLGAP5, E2F1, E2F5, E2F7, ECT2, ERCC6L, FANCA, FANCD2, FANCI, FBXO5, FOXM1, GTSE1, KIF11, KIF20A, KIF23, KIF2C, LIG1, LIN9, MAD2L1, MCM10, MCM2, MCM3, MCM6, MCM7, MCM8, NCAPD2, NCAPH, NDC80, NEK2, NUSAP1, ORC1, PLK1, PLK4, POLA2, POLD1, POLD2, POLE2, PRC1, PRIM1, PRIM2, PSME4, PTTG1, RACGAP1, RAD54L, RBL1, RFC2, RFC4, RFC5, RRM2, SMC2, SMC4, TACC3, TCF3, TIPIN, TPX2, UBE2C, XRCC2

Column: peerj-08-10373-s003.xlsx-Overlap_12_genes-Unnamed_2
Genes (125): ABHD6, ACTB, ACTR1A, AFG3L2, AGA, AHCY, AK1, AP5M1, ARF3, ATP7A, B4GALT2, BAG5, BAX, BAZ1B, BCL7A, BIRC5, BORA, BRCA1, BRF1, CCNB1, CCNB2, CDC45, CENPF, COIL, CSK, CTSE, CXCR2, DCUN1D2, DNAJA3, DOP1A, ECHS1, EEF1G, EIF4H, EPB41L4B, EPHA5, FANCA, FEN1, FH, FOXM1, GABPB1, GABPB2, GCA, GCNT2, GHITM, GLRX3, GRIN1, GTSE1, H2AX, H3-3A, H3-3B, HAUS5, HMGB2, HMMR, HOXC4, ILKAP, INTS15, IPO9, KEAP1, KIF4A, KPNB1, LMNA, LSM5, MAP2K2, MAPK8, MCM2, MCM4, MCM5, MECP2, MELK, MET, MKI67, MLH3, MRM2, MRPL33, MUC5AC, MYO1C, NAGLU, NCAPG2, NEMP1, NRF1, NSD2, NUBP2, NUP205, PAFAH1B1, PAXIP1, PCLAF, PDE4C, PDHA1, PHKA1, PKMYT1, PPP1R12A, PRPS2, PTTG1, PURA, RACGAP1, RANBP1, RBMX2, RFC4, RGS3, RNF130, RPL39, RPL9, RPLP0, RPS26, SBF1, SH3GL3, SMARCA4, SPIB, SPRY2, SRRM2, TACC3, TAF15, TFE3, THUMPD2, TLCD3A, TMEM11, TMSB4X, TROAP, TUBA1B, TUBA1C, USP39, USP7, VMP1, XYLT2, ZFP36L2

Column: peerj-08-10373-s003.xlsx-Overlap_12_genes-Unnamed_3
Genes (12): BIRC5, BRCA1, CCNB1, CENPF, FANCA, FOXM1, GTSE1, MCM2, PTTG1, RACGAP1, RFC4, TACC3

Column: peerj-08-10373-s002.xlsx-examples_of_IC50_corr-Unnamed_1
Caption: scale under consideration of reliability of transcriptomic signals (i.e., M/P accepted, A excluded), see **Table S2**  Genome wide correlation between patterns of gene expression and SIL IC50 response in five NSCLC cell lines (H1650, H1975, A549, H838, H2030)GO enrichment terms of 144 positively and 281 negative correlating genes  Click here for additional data file
Genes (6): ANAPC13, BIRC5, BRCA1, FOXM1, KDM2A, TCF12
